Gene lists read by software from the paper's tables and supplementary files (Rummagene). Names were converted to human gene symbols, whatever the organism studied; row order is not kept.

Genes (16): VCAN, SMAD3, SMAD2, NOTCH1, CAPN2, PLAU, SHH, ATM, RELA, S100A4, SMAD4, SRC, FLNA, BUB1, BAX, RHOA
Column: mmc1.doc-2-Targeted_protein

Genes (12): S100A4, NOTCH1, BAX, SMAD3, ATM, RHOA, GLI1, SHH, SMAD4, STAT3, RELA, SRC
Column: mmc1.doc-5-Marker_name

Paper: PMC7195527
